Source: Rummagene, which extracts columns of genes from supplementary tables. Genes are given as human symbols even where the study used another organism, and not in the table's order.

Genes (15): ADAMTS6, CCDC39, CEP290, DAW1, DNAH11, DNAH5, DNAI1, DRC1, MEGF8, ODAD2, PCSK5, PDE2A, PKD1L1, PLXND1, TMEM67
Column: v1.xml-Extended_Data_Table_1-Gene_Symbol_human

Paper: PMC4617540
